Paper: PMC12052435
Gene lists read by software from the paper's tables and supplementary files (Rummagene). Names were converted to human gene symbols, whatever the organism studied; row order is not kept.

Column: IMM-175-151-s002.docx-0-Antibodies
Genes (15): CCR7 CD27 CD28 CD4 CD40LG CD69 CD8A ENTPD1 FAS IL13 IL17A IL2 IL22 LAMP1 TNF
